Gene lists read by software from the paper's tables and supplementary files (Rummagene). Names were converted to human gene symbols, whatever the organism studied; row order is not kept.

Genes (22): BRSK2, DYRK1A, DYRK2, DYRK3, MAP2K1, MAPK15, MAPKAPK2, MAPKAPK3, MAPKAPK5, MARK3, MELK, PAK4, PAK5, PAK6, PIM1, PIM2, PIM3, PKD1, PLK1, RPS6KA1, RPS6KA3, SRPK1
Column: pharmaceuticals-10-00026.nxml--Kinase
Caption: by testing the residual activity of 70 protein kinases treated with 10μM ellagic acid (**Table 1**)  Selectivity profiles of ellagic acid on a 70 kinase panel. Residual Casein kinase II (CK2) activity (determined at 10 μM Ellagic Acid concentration) is expressed as a percentage of the control activity without inhibitor. Activities <25% of control are highlighted in grey. Conditions for the activity assays are described in [68]PDK1PKC zetaMSK1S6K1ROCK 2PKAPKBbCSKPLK1SrcJNK1SGK1PKBaPKCaCHK1NEK7PHKCAMK1ERK2AMPKJNK2HIPK2NEK6MNK2p38s MAPKp38a MAPKMNK1p38g MAPKMST2CDK2-Cyclin A

Genes (18): CAMK1, CHEK1, CSK, HIPK2, MAPK1, MAPK8, MAPK9, MKNK1, MKNK2, NEK6, NEK7, PDK1, PHKA2, PLK1, RPS6KA5, RPS6KB1, SGK1, STK3
Column: pharmaceuticals-10-00026.nxml--Kinase_1

Paper: PMC5374430
